Gene lists read by software from the paper's tables and supplementary files (Rummagene). Names were converted to human gene symbols, whatever the organism studied; row order is not kept.

Genes (8): NRP1 NTSR1 XIAP HGFAC REN F2 HLA-A NTSR2
Column: bmr.0443.f1.docx-1-Gene_common_name

Genes (9): OPRD1 NTSR2 TACR1 F2 NTSR1 BDKRB1 OPRM1 XIAP HLA-A
Column: bmr.0443.f1.docx-2-Gene_common_name

Genes (10): OPRD1 AGTR2 NTSR1 NTSR2 F2 OPRK1 BDKRB1 XIAP OPRM1 NPFFR2
Column: bmr.0443.f1.docx-3-Gene_common_name

Genes (11): OPRD1 NTSR2 NTSR1 OPRM1 XIAP AGTR2 MC4R F2 ACE OPRK1 BDKRB1
Column: bmr.0443.f1.docx-4-Gene_common_name

Paper: PMC13745762
